Paper: PMC3861779
Gene lists read by software from the paper's tables and supplementary files (Rummagene). Names were converted to human gene symbols, whatever the organism studied; row order is not kept.

Column: fphys-04-00351.nxml--Immune_cell_marker_epitope
Caption: The exact data are given in Table **4**  The number of liver infiltrating inflammatory cells#CDlaCD3CD4CD8CD20CD56CD57CD68TIA
Genes (5): CD4, B3GAT1, CD8A, CD68, NCAM1
